Gene lists read by software from the paper's tables and supplementary files (Rummagene). Names were converted to human gene symbols, whatever the organism studied; row order is not kept.

Genes (305): AARS1 ABCA12 ABCC8 ABCD4 ACAD8 ACADM ACADS ACADSB ACADVL ACAT1 ACSF3 ACVRL1 ADA AGL AGPS AIFM1 AIPL1 AIRE ALDH4A1 ALDOB ALPL APC ARFGEF2 ARSA ARSB ARX ASL ASPA ASS1 ATM ATP7A ATP7B ATP8B1 AUH AXIN2 BCAT1 BCAT2 BCKDHA BCKDHB BEST1 BMPR2 BRAF BSCL2 BTD BTK C2CD3 CACNA1S CBS CD320 CDKL5 CEP290 CFTR CHD7 CHM CLCN7 CLN3 CLPB CNBP COL11A1 COL11A2 COL1A1 COL1A2 COL2A1 COL4A3 COL4A4 COL4A5 COL9A1 COMP CPLANE1 CPT1A CPT2 CRTAP CTNS CYBB CYP21A2 DBT DDX59 DES DHCR7 DHTKD1 DLAT DLD DMD DMPK DNAJC19 DNM2 DUOX2 DYNC1H1 EDN3 EDNRB EGR2 ENG ETHE1 EYA1 F11 F8 FAH FBN1 FGD4 FGFR1 FGFR2 FGFR3 FIG4 FLNA FMR1 G6PC1 GAA GALC GALT GBA1 GCDH GCH1 GDAP1 GJA1 GJB1 GJB2 GJB3 GJB6 GLA GLB1 GLDC GLIS3 GNAS GNPAT GNPTAB GUCY2D HADH HADHA HADHB HAL HBA1 HBA2 HBB HEXA HLCS HMGCL HPD HSD17B10 HSPB1 HSPB8 IDS IDUA IGSF1 IKBKG IL2RG INF2 IVD IYD JAG1 KARS1 KCNJ11 KIF1B KRAS KRT1 KRT10 KRT16 KRT17 KRT6A KRT6B L1CAM LIPA LITAF LMNA LRP5 LRSAM1 MCCC1 MCCC2 MCEE MCOLN1 MECP2 MED25 MFN2 MITF MLYCD MMAA MMAB MMACHC MMADHC MMUT MNX1 MPZ MTHFR MTMR2 MTR MTRR MUTYH NDP NDRG1 NEFL NF1 NF2 NKX2-1 NKX2-5 NRAS OAT OFD1 OPA1 OPA3 OSTM1 OTC P3H1 PAH PAX3 PAX8 PCBD1 PCCA PCCB PDHA1 PDHB PEX1 PEX10 PEX12 PEX13 PEX14 PEX16 PEX19 PEX2 PEX26 PEX3 PEX5 PEX6 PEX7 PHEX PHOX2B PITX1 PKD1 PKD2 PKHD1 PLEKHM1 PMP22 POLR1C POLR1D PORCN PPT1 PRF1 PRODH PRPH2 PRPS1 PRX PSAP PTPN11 PTS QDPR RAB7A RAF1 RB1 RHO RP1 RP2 RPE65 RPGR RPGRIP1 RPS6KA3 RS1 SBF2 SCN1A SCN4A SERAC1 SERPINA1 SERPING1 SH3TC2 SIX1 SIX5 SLC22A5 SLC25A13 SLC25A15 SLC26A2 SLC26A4 SLC37A4 SLC5A5 SMAD4 SMN1 SNAI2 SNX10 SOS1 SOX10 SPATA7 STS STX11 STX16 STXBP2 TAT TCIRG1 TCOF1 TCTN3 TG THRA TMEM216 TMEM67 TNFRSF11A TNFSF11 TPO TRPV4 TSC1 TSC2 TSHB TSHR UGT1A1 UNC13D USH2A VHL VPS33B VWF WT1 YARS1
Column: 41598_2017_9247_MOESM1_ESM.xls-New_Supp_Table_1-Unnamed_2
Caption: diseases, but with other common features such as blood and HLA types (Supplementary Table **S1**)  Supplementary Table 1

Genes (56): A4GALT ABCB6 ABCG2 ABO ACHE ACKR1 AQP1 AQP3 AR ART4 B3GALNT1 BCAM BSG C1GALT1 C1GALT1C1 C4A C4B CD151 CD44 CD55 CD99 CR1 ERMAP FOXP2 FUT1 FUT2 FUT3 FUT6 FUT7 GBGT1 GCNT2 GYPA GYPB GYPC GYPE HLA-A HLA-B HLA-C HLA-DPA1 HLA-DPB1 HLA-DQA1 HLA-DQB1 HLA-DRA HLA-DRB1 ICAM4 KEL RHAG RHCE RHD SEMA7A SLC14A1 SLC18A2 SLC4A1 SMIM1 XG XK
Column: 41598_2017_9247_MOESM1_ESM.xls-New_Supp_Table_1-Unnamed_3
Caption: diseases, but with other common features such as blood and HLA types (Supplementary Table **S1**)  Supplementary Table 1

Genes (16): BTK COL1A2 COMP DMD FBN1 FGFR3 GALC GCH1 IVD JAG1 MECP2 NF1 RB1 SOS1 TSC2 WT1
Column: 41598_2017_Article_9247.nxml--Gene
Caption: the NGS workflow were compared with the results of Sanger sequencing in other studies2, **3**  Call for disorders based on nucleotide sequence variations detected by next-generation sequencingFGFR3PAHRB1SOS1WT1ABCA12GCH1JAG1NF1FBN1VPS33BARSACOL1A2COMPIVDPKHD1TSC2GALCGJB2PRODHBTKDMDMECP2

Genes (23): ABCA12 ARSA BTK COL1A2 COMP DMD FBN1 FGFR3 GALC GCH1 GJB2 IVD JAG1 MECP2 NF1 PAH PKHD1 PRODH RB1 SOS1 TSC2 VPS33B WT1
Column: 41598_2017_9247_MOESM3_ESM.xls-Sheet1-Unnamed_1
Caption: patients during the initial discovery stage of variants in silico (Table 3, Supplementary Table **S3**)  Supplementary Table 3

Genes (23): ABCA12 ALDH4A1 ARSA BTK COL1A2 COMP DMD FBN1 FGFR3 GALC GCH1 GJB2 IVD JAG1 MECP2 NF1 PAH PKHD1 RB1 SOS1 TSC2 VPS33B WT1
Column: 41598_2017_9247_MOESM3_ESM.xls-Sheet1-Unnamed_11
Caption: patients during the initial discovery stage of variants in silico (Table 3, Supplementary Table **S3**)  Supplementary Table 3

Genes (10): COL4A3 FGFR3 HAL KRT10 KRT16 KRT6B LRP5 PKD1 PRODH VWF
Column: 41598_2017_9247_MOESM4_ESM.xls-Sheet1-Unnamed_9
Caption: was designed to be in the range of 414 to 681 bp (Supplementary Table **S4**)  Supplementary Table 4

Paper: PMC5574920
